Gene lists read by software from the paper's tables and supplementary files (Rummagene). Names were converted to human gene symbols, whatever the organism studied; row order is not kept.

Genes (33): ABL2 ARHGEF26 ARID5B ATXN1 CBL CD2AP CSNK2A1 E2F3 FGF5 FOXN2 GALNT10 GCC1 IKZF2 KRABD4 LCLAT1 NUFIP2 NUP98 PIP4K2C PRNP RNF150 SCD STK38 SUMO2 TCF20 TMED3 UBE2D3 UBE2I UBR7 WBP11 ZBTB6 ZNF367 ZNF711 ZNF732
Column: ott-13-6681.nxml--Gene_Symbol
Caption: predict the target genes of miR-188-5p (Figure 5A). A total of 33 overlapping genes (**Table 2**)  The Target Genes of miR-188-5p from miRDB, miRTarBase, and TargetScan DatabasesARHGEF26FOXN2GALNT10LCLAT1TCF20CSNK2A1NUFIP2ABL2UBE2ISCDZBTB6PRNPZNF732GCC1SUMO2STK38KRBOX4E2F3ZNF711UBE2D3WBP11RNF150TMED3FGF5ATXN1ARID5BCD2APNUP98IKZF2CBLZNF367PIP4K2CUBR7

Paper: PMC7369302
